Source: Rummagene, which extracts columns of genes from supplementary tables. Genes are given as human symbols even where the study used another organism, and not in the table's order.

Genes (428): ABCE1 ABTB1 ACACB ACKR3 ACTN1 ACY1 ADHFE1 ADTRP AEN AFF1 AHCY AHNAK AIMP2 AK5 AKAP1 AKAP7 AKR1C3 ALOX5AP ANK3 ANTXR2 ANXA1 APBA2 AQP3 ARHGAP21 ARHGAP9 ARHGEF10 ARHGEF6 ARID5A ARID5B ATF6 ATIC ATP2A3 ATP2B4 ATP6V0E2 AXIN2 BANF1 BATF BAZ1A BCCIP BCL3 BCL6 BMAL1 BMP2K BMPR2 BOLA2 BYSL BZW2 C12orf75 C14orf132 C15orf61 C1GALT1 C1QBP C1orf162 CA5B CACNA1I CAD CARNS1 CCDC86 CCM2 CD27 CD40LG CD52 CD82 CDC14B CDH23 CDK2 CDK4 CDKN2D CEACAM1 CELA1 CENPV CIC CLMB CLUH CMSS1 CMTM7 CMTM8 COTL1 CRIP2 CTPS1 CTSA CTSL CXCR4 CYBC1 DCAF4 DCTPP1 DDX10 DDX21 DEPP1 DGKD DHRS3 DIMT1 DKC1 DPYSL2 DRC2 DSC1 DTNBP1 DUS3L EBNA1BP2 EBPL ECRG4 EEF1E1 EIF4G1 ELF4 ENO1 EPHA1 EPHA4 EPHB6 EPHX2 ESRRA ESYT1 EVI2A EVI2B EXOC6 EXOSC5 F2RL1 FAM184A FAM86B2 FAM89A FCGRT FNIP1 FOXN3 FYN GAL3ST4 GBP2 GCA GLRX GLUD1 GNG10 GNL3 GNPDA1 GPATCH4 GPI GPR183 GPR19 GPRIN3 GRAP H2BC5 HAPLN3 HAUS7 HDGFL3 HIVEP1 HK2 HNRNPAB HOXB2 HPRT1 HSP90AB1 HSPD1 HVCN1 IARS1 ID2 ID3 IFI16 IFIT1 IFIT2 IFITM1 IFITM2 IFRD2 IL21R IL23A IL32 IL7R IMPDH1 INSL3 INTS10 IPO4 IRAG2 IRS1 ISOC2 ITGA5 ITGA6 ITGB7 ITM2C JAML JAZF1 JUN JUNB KAT2B KCNIP3 KDM7A KDSR KLF11 KLHL22 KLHL3 KLRG1 KRT73 LAG3 LAMP3 LDHA LDLR LIME1 LINS1 LRP8 LRRN3 LXN LY9 LY96 LYAR MACROH2A2 MAP3K5 MARCKSL1 MAT2A MBNL2 MCL1 MCM3 METTL1 MFGE8 MGAT5 MIDN MIF MLLT11 MRPL15 MRPL24 MRPS17 MSL3 MTHFD1L MTHFD2 MTSS1 MVP MYADM MYC MYO1G NARF NELL2 NFKBIZ NHP2 NME1 NME1-NME2 NME2 NMT2 NOLC1 NOP16 NOP56 NOTCH1 NPM3 NTAQ1 NTPCR NUCB1 NUCLEOLIN NXT1 ODC1 OPTN OSBPL5 OSBPL8 PAFAH1B3 PAICS PAQR7 PAQR8 PARP9 PAXX PCED1B PDCL3 PDE9A PDIA5 PDK1 PFAS PHPT1 PIM1 PIM2 PIM3 PKIA PLAC8 PLD6 PMAIP1 POLD2 POLE2 POLR1C PPAN-P2RY11 PPAT PPM1M PPP1R14B PPRC1 PRDM1 PRDX4 PRG4 PRKCB PRKX PRMT1 PRMT3 PRMT5 PRXL2A PSAT1 PSD4 PSTPIP1 PTK2 PTRH1 PUM3 PUS1 PUS3 PUS7 RAB33A RAB37 RAB8B RANBP1 RASAL3 RASSF2 RBFA RCN1 RCSD1 REXO2 RFTN1 RFX1 RGCC RGL1 RGL2 RGS10 RPF2 RPP40 RPS6KA2 RRP12 S100A4 SAMD3 SBK1 SBNO2 SCD SECISBP2L SEH1L SELL SEMA4C SFXN4 SH2D3C SH3BP1 SIGMAR1 SIPA1 SIRPG SIT1 SLA2 SLAMF1 SLC12A9 SLC16A10 SLC19A1 SLC22A23 SLC26A11 SLC29A1 SLC2A3 SLC35F2 SLC40A1 SLC7A1 SLC7A8 SMAD7 SMPD1 SNRK SNTB1 SOCS1 SOCS3 SORBS3 SORD SORL1 SP110 SPOCK2 SREBF1 SRM SSBP2 ST6GALNAC1 ST8SIA1 STAMBPL1 STAP1 STAT3 STAT4 STK3 STOM STX11 SULT1B1 SYNE2 SYNM SYTL1 TAF4B TAGAP TBC1D10C TBC1D15 TBL1X TBL1XR1 TCEA3 THAP4 THEMIS TIPE2 TKTL1 TLE2 TLE4 TLR5 TMC6 TMEM116 TMEM123 TMEM71 TMEM97 TMTC4 TNFAIP3 TNFSF10 TOP1MT TPK1 TPR TPST2 TRAP1 TRERF1 TRIB3 TSC22D3 TSHZ2 TSPAN17 TSPAN32 TSPAN9 TTLL12 TWNK TXN UBALD2 UBASH3B UPP1 UQCC2 URB2 UTP4 VAMP1 VCL VIM VIPR1 VSIG1 VWA5A WDR12 WDR74 XRN2 YARS1 YES1 ZDHHC9 ZMIZ1 ZNF101 ZNF239 ZNF467 ZNF485 ZNF593 ZYX
Column: Table_1.DOCX-0-Ensembl_ID
Caption: Lysing solution (BD Biosciences), as per manufacturer's instructions. A gating strategy, as depicted in **Supplementary Figure 1**  Click here for additional data file

Genes (446): ABCE1 ABTB1 ACACA ACACB ACKR3 ACTN1 ACY1 ADTRP AEN AFF1 AHCY AHNAK AIMP2 AK5 AKAP1 AKAP7 AKR1C3 ALOX5AP ANK3 ANTXR2 ANXA1 APBA2 AQP3 ARHGAP21 ARHGAP9 ARHGEF10 ARHGEF6 ARID5A ARID5B ATF6 ATIC ATP2A3 ATP2B4 ATP6V0E2 AXIN2 BANF1 BATF BAZ1A BCCIP BCL3 BCL6 BMAL1 BMP2K BMPR2 BOLA2 BOLA2B BYSL BZW2 C12orf75 C15orf61 C1GALT1 C1QBP C1orf162 CA5B CACNA1I CAD CARNS1 CCDC86 CCM2 CD27 CD40LG CD52 CD59 CD82 CDC14B CDH23 CDK2 CDK4 CDKN2D CEACAM1 CELA1 CENPV CIC CLMB CMSS1 CMTM7 CMTM8 COTL1 CRIP2 CTPS1 CTSA CTSL CXCR4 CYBC1 DCAF4 DCTPP1 DDX10 DDX21 DEPP1 DGKD DHRS3 DIMT1 DKC1 DPYSL2 DRC2 DSC1 DTNBP1 DUS3L EBNA1BP2 EBPL ECRG4 EEF1E1 EIF4G1 ELF4 ENO1 EPHA1 EPHA4 EPHB6 EPHX2 EPPK1 ESRRA ESYT1 ETV6 EVI2A EVI2B EXOC6 EXOSC5 F2RL1 FABP5 FAM184A FAM86B1 FAM89A FCGBP FCGRT FHIP2B FKBP11 FLOT1 FOXN3 FYN GAL3ST4 GBP2 GCA GLRX GLUD1 GNG10 GNL3 GNPDA1 GPATCH4 GPI GPR183 GPR19 GPRIN3 GRAP H2BC5 HAPLN3 HAUS7 HDGFL3 HIVEP1 HK2 HNRNPAB HOXB2 HPRT1 HSP90AB1 HSPD1 HVCN1 IARS1 ID2 ID3 IFI16 IFIT1 IFIT2 IFITM1 IFITM2 IFRD2 IKBKE IL21R IL23A IL32 IL7R IMPDH1 INSL3 INTS10 IPO4 IRAG2 IRS1 ISOC2 ITGA5 ITGA6 ITGB7 ITM2C JAML JAZF1 JUN JUNB KAT2B KCNIP3 KDM7A KDSR KLF11 KLHL22 KLHL3 KLRG1 KRT73 LAG3 LAMP3 LBH LDHA LDLR LIME1 LINS1 LRP8 LRRN3 LTB LXN LY9 LY96 LYAR MACROH2A2 MAP3K5 MARCKSL1 MAT2A MBNL2 MCL1 MCM3 METTL1 MFGE8 MIDN MIF MLLT11 MMP28 MRPL15 MRPL24 MRPS17 MSL3 MTHFD1L MTHFD2 MTSS1 MVP MYADM MYC MYO1G NARF NELL2 NFKBIZ NHP2 NME1 NMT2 NOLC1 NOP16 NOP56 NOTCH1 NPM3 NTAQ1 NTPCR NUCB1 NUCLEOLIN NXT1 ODC1 OPTN OSBPL5 OSBPL8 P2RY11 PAFAH1B3 PAICS PAQR7 PAQR8 PARP9 PAXX PCED1B PDCL3 PDE9A PDIA5 PDK1 PECAM1 PFAS PHPT1 PIGW PIM1 PIM2 PIM3 PKIA PLAC8 PLD6 PMAIP1 POLD2 POLE2 POLR1C PPAT PPM1M PPP1R14B PPRC1 PRDM1 PRDX4 PRG4 PRKCA PRKCB PRKX PRMT1 PRMT3 PRMT5 PRXL2A PSAT1 PSD4 PSMB3 PSME2 PSTPIP1 PTK2 PTRH1 PUM3 PUS1 PUS3 PUS7 RAB33A RAB37 RAB8B RANBP1 RAPGEF6 RASAL3 RASSF2 RBFA RCN1 RCSD1 REXO2 RFTN1 RFX1 RGCC RGL1 RGL2 RGS10 RPF2 RPP40 RPS6KA2 RRP12 RRS1 S100A4 SAMD3 SBK1 SBNO2 SCD SCNM1 SECISBP2L SEH1L SELL SEMA4C SFXN4 SH2D3C SH3BP1 SIGMAR1 SIPA1 SIRPG SIT1 SLA2 SLAMF1 SLC12A9 SLC16A10 SLC19A1 SLC22A23 SLC26A11 SLC29A1 SLC2A3 SLC2A4RG SLC35F2 SLC40A1 SLC7A1 SLC7A8 SMAD7 SMPD1 SNRK SNTB1 SOCS1 SOCS3 SOD2 SORBS3 SORD SORL1 SP110 SPOCK2 SREBF1 SRM SSBP2 ST6GALNAC1 ST8SIA1 ST8SIA4 STAMBPL1 STAP1 STAT3 STAT4 STK3 STOM STX11 SULT1B1 SYNE2 SYTL1 TAF4B TAGAP TBC1D10C TBC1D15 TBL1X TBL1XR1 TCAF2 TCEA3 THAP4 THEMIS TKTL1 TLE2 TLE4 TLR5 TMC6 TMEM116 TMEM123 TMEM71 TMEM97 TMTC4 TNFAIP3 TNFSF10 TOP1MT TPK1 TPR TPST2 TRAP1 TRB TRERF1 TRIB3 TSC22D3 TSHZ2 TSPAN17 TSPAN32 TSPAN9 TTLL12 TXN UBALD2 UBASH3B UPP1 UQCC2 URB2 UTP4 VAMP1 VARS1 VCL VIM VIPR1 VSIG1 VWA5A WDR12 WDR74 XRN2 YARS1 YES1 ZDHHC9 ZMIZ1 ZNF101 ZNF239 ZNF467 ZNF485 ZNF593 ZYX
Column: Table_1.DOCX-0-Gene
Caption: Lysing solution (BD Biosciences), as per manufacturer's instructions. A gating strategy, as depicted in **Supplementary Figure 1**  Click here for additional data file

Genes (125): ACTN1 ADHFE1 ADTRP AEN AIMP2 ANK3 ARID5A ARID5B ATIC BATF BCL3 BCL6 BOLA2 BYSL C1orf162 CD40LG CDKN2D CIC CMTM7 CMTM8 CRIP2 CTPS1 CTSL CYBC1 DCTPP1 DDX21 DGKD DHRS3 DTNBP1 EBPL ENO1 EPHA1 EXOSC5 FAM184A FAM89A GAL3ST4 GALK1 GCA GEMIN4 GPATCH4 GPR19 HAUS7 HSF5 ID2 IFITM1 IFITM2 IFITM3 IMPDH1 INSL3 ISOC2 ITGA6 JUNB KLHL3 LAG3 LDHA LGMN LINS1 LRP8 LRRN3 LY96 MACROH2A2 MAT2A MCL1 METTL1 MIF MS4A13 MTHFD1L MTHFD2 MUC1 MVP MYC NELL2 NHP2 NME1 NME1-NME2 NME2 NOP16 PAFAH1B3 PAICS PAQR8 PARP9 PCED1B PDK1 PIM1 PIM2 PIM3 PLAC8 POLD2 POLR1C POU2F2 PPP1R14B PPRC1 PRG4 PRXL2A PUS7 RAB37 REXO2 RNF144A RPF2 RPS2 SBNO2 SELL SFXN4 SLC12A9 SOCS3 SORBS3 SP110 SREBF1 SRM ST6GALNAC1 ST8SIA1 STAMBPL1 STX11 TBC1D15 TNFSF10 TPST2 TSHZ2 TSPAN9 TTLL12 TWNK UBASH3B UNC119 VIPR1 VWA5A ZDHHC9
Column: Table_1.DOCX-1-Ensembl_ID
Caption: Lysing solution (BD Biosciences), as per manufacturer's instructions. A gating strategy, as depicted in **Supplementary Figure 1**  Click here for additional data file

Genes (127): ACTN1 ADTRP AEN AIMP2 ANK3 ARID5A ARID5B ATIC BATF BCL3 BCL6 BOLA2 BYSL C1orf162 CD40LG CDKN2D CIC CMTM7 CMTM8 CRIP2 CTPS1 CTSL CYBC1 DCTPP1 DDX21 DGKD DHRS3 DTNBP1 EBPL ENO1 EPHA1 EXOSC5 FABP5 FAM184A FAM89A FCGBP FLOT1 GAL3ST4 GALK1 GCA GEMIN4 GPATCH4 GPR19 HAUS7 HSF5 ID2 IFITM1 IFITM2 IFITM3 IMPDH1 INSL3 ISOC2 ITGA6 JUNB KLHL3 LAG3 LDHA LGMN LINS1 LRP8 LRRN3 LY96 MACROH2A2 MAT2A MCL1 METTL1 MIF MS4A13 MTHFD1L MTHFD2 MUC1 MVP MYC NELL2 NHP2 NME1 NOP16 PAFAH1B3 PAICS PAQR8 PARP9 PCED1B PDK1 PIM1 PIM2 PIM3 PLAC8 POLD2 POLR1C POU2F2 PPP1R14B PPRC1 PRG4 PRXL2A PUS7 RAB37 REXO2 RNF144A RPF2 RRS1 SBNO2 SELL SFXN4 SLC12A9 SOCS3 SOD2 SORBS3 SP110 SREBF1 SRM ST6GALNAC1 ST8SIA1 STAMBPL1 STX11 TBC1D15 TCAF2 TNFSF10 TPST2 TSHZ2 TSPAN9 TTLL12 UBASH3B UNC119 VARS1 VIPR1 VWA5A ZDHHC9
Column: Table_1.DOCX-1-Gene
Caption: Lysing solution (BD Biosciences), as per manufacturer's instructions. A gating strategy, as depicted in **Supplementary Figure 1**  Click here for additional data file

Paper: PMC6618050
